Paper: PMC7990224
Gene lists read by software from the paper's tables and supplementary files (Rummagene). Names were converted to human gene symbols, whatever the organism studied; row order is not kept.

Column: ppat.1009439.s006.xlsx-Score_over_50-Gene
Caption: S4A Fig and **S2 Table**  Mass spectrometry analysis of host factors associated with N protein.(XLSX)  Click here for additional data file
Genes (24): RPS2 TESC RPS3A HSPA8 ILF3 HSPA1A XRCC6 SPTBN1 HSPA5 SPTAN1 PRMT5 SSB RPS4X IGF2BP1 DSP DHX9 NUCLEOLIN ALB G3BP1 TUBB4B G3BP2 KIF11 PABPC1 IGF2BP3
